Paper: PMC3322527
Source: Rummagene, which extracts columns of genes from supplementary tables. Genes are given as human symbols even where the study used another organism, and not in the table's order.

Column: fphys-03-00085.nxml--TGF-β1
Caption: 3. The full list of these genes, including non-significantly altered, is provided in Table **A4**  The full list of genes regulated by differentially expressed TGFβ signaling molecules and their level of altered expressionAlpha1CDKN1ACDKN2BCOL1A1COL3A1CollagenCTGFMAPKP38SERPINE1SMAD2Smad2/3SMAD3SMAD7TGFBR1TGFBR2BMPR2MAP3K2RHOARUNX2SMAD1SMAD1/5/8SMAD4SMAD5TRAF1TRAF4ID1ID2MAP3K7PKARasSHC1Smad1/5/8Erk1/2Tab1–Tak1GeneF2FLT1FN1ITGAVITGB3LamininLRP1PLATPLAUPLAURPLGTGFB1VTNBGLAPCa2 +CYP24A1CYP27B1FGF23IL2PTHRENReninRXRAS100GSLC34A1ACTA2CDH1COL1A2FOXP3AlpFSHBIFNGNOS2TBX21ACVR1BACVR2BBAXCCND2CGACYP11A1FSHFSHRFSTGNRHRINSULINFOSTNF
Genes (21): AMIGO2, ANKRD1, CA12, DACT1, EDN1, GDF5, INHBA, ITGB3, LHX8, MSC, NOX4, PDGFC, PIGA, PMEPA1, RUNX1, SMAD3, SNAI1, TGFBR3, TNFAIP6, TRERF1, VDR

Column: fphys-03-00085.nxml--Unnamed_3
Genes (22): AMIGO2, ANKRD1, ARHGAP28, DACT1, EDN1, HAPLN1, HGF, IFIT2, INHBA, KCNH1, LHX8, NEDD9, NOX4, NR4A2, PDGFC, PIGA, PMEPA1, RUNX1, SMAD3, SNAI1, TBC1D8, VDR

Column: fphys-03-00085.nxml--Unnamed_6; fphys-03-00085.pdf-3-Unnamed_3
Genes (7): CPA4, FLVCR2, GEN1, LAMA1, LRP11, NTM, POLK

Column: fphys-03-00085.nxml--Gene_name
Genes (27): AMIGO2, ANKRD1, ARHGAP28, CA12, DACT1, EDN1, GDF5, HAPLN1, HGF, IFIT2, ITGB3, KCNH1, MSC, NEDD9, NOX4, NPTX1, NR4A2, OAS1, PMEPA1, SECTM1, SMAD3, TBC1D8, TGFBR3, TNFAIP6, TRERF1, VDR, VSIG1

Column: fphys-03-00085.nxml--Target_TGFβ_molecule
Genes (7): BMPR2, INHBA, SERPINE1, SMAD3, SMAD7, SMURF1, TGFBR1

Column: fphys-03-00085.nxml--Gene
Genes (66): ACTA2, ACVR1B, ACVR2B, BAX, BGLAP, BMPR2, BRD2, CCN2, CCND2, CDH1, CDKN1A, CDKN2B, CGA, COL1A1, COL1A2, COL3A1, CYP11A1, CYP24A1, CYP27B1, F2, FGF23, FLT1, FN1, FOS, FOXP3, FSHB, FSHR, FST, GNRHR, ID1, ID2, IFNG, IL2, ITGAV, ITGB3, LRP1, MAP3K2, MAP3K7, NOS2, PLAT, PLAU, PLAUR, PLG, PTH, REN, RHOA, RUNX2, RXRA, S100G, SERPINE1, SHC1, SLC34A1, SMAD1, SMAD2, SMAD3, SMAD4, SMAD5, SMAD7, TBX21, TGFB1, TGFBR1, TGFBR2, TNF, TRAF1, TRAF4, VTN

Column: fphys-03-00085.nxml--Molecule
Genes (7): BMPR2, INHBA, SMAD3, SMAD7, SMURF1, TGFBR1, VDR

Column: fphys-03-00085.pdf-3-Unnamed_0
Genes (26): AMIGO2, ANKRD1, ARHGAP28, DACT1, EDN1, HAPLN1, HGF, IFIT2, INHBA, KCNH1, LHX8, NEDD9, NOX4, NPTX1, NR4A2, OAS1, PDGFC, PIGA, PMEPA1, RUNX1, SECTM1, SMAD3, SNAI1, TBC1D8, VDR, VSIG1

Column: fphys-03-00085.pdf-8-Gene_name
Genes (26): AMIGO2, ANKRD1, ARHGAP28, CA12, DACT1, EDN1, GDF5, HAPLN1, HGF, ITGB3, KCNH1, MSC, NEDD9, NOX4, NPTX1, NR4A2, OAS1, PMEPA1, SECTM1, SMAD3, TBC1D8, TGFBR3, TNFAIP6, TRERF1, VDR, VSIG1

Column: fphys-03-00085.pdf-10-Gene
Genes (24): BMPR2, CCN2, CDKN1A, CDKN2B, COL1A1, COL3A1, ID1, ID2, MAP3K2, MAP3K7, RHOA, RUNX2, SERPINE1, SHC1, SMAD1, SMAD2, SMAD3, SMAD4, SMAD5, SMAD7, TGFBR1, TGFBR2, TRAF1, TRAF4

Column: fphys-03-00085.pdf-10-Gene_1
Genes (38): ACTA2, BGLAP, CCN2, CDH1, CDKN1A, CDKN2B, COL1A1, COL1A2, CYP24A1, CYP27B1, F2, FGF23, FLT1, FN1, FOXP3, FSHB, IFNG, IL2, ITGAV, ITGB3, LRP1, NOS2, PLAT, PLAU, PLAUR, PLG, PTH, REN, RXRA, S100G, SERPINE1, SLC34A1, SMAD2, SMAD3, SMAD4, SMAD7, TGFB1, VTN

Column: fphys-03-00085.pdf-11-Unnamed_0
Genes (18): ACVR1B, ACVR2B, BAX, BRD2, CCND2, CDKN1A, CDKN2B, CGA, COL1A1, COL1A2, CYP11A1, FSHB, FSHR, FST, GNRHR, SMAD7, TBX21, TGFB1
